Paper: PMC6581056 (part 1 of 2)
Source: Rummagene, which extracts columns of genes from supplementary tables. Genes are given as human symbols even where the study used another organism, and not in the table's order.

Column: supp_gr.233288.117_Supplemental_Table_S6_JD.xlsx-ChIP_qPCR_primers-ChIP_qPCR_primers
Caption: Supplemental Material
Genes (8): ZSCAN4 RPL10 H2BC1 GAS2L1 SERPINA1 MYT1 ACTB GAPDH

Column: supp_gr.233288.117_Supplemental_Table_S6_JD.xlsx-RT_qPCR_primers-RT_qPCR_primers
Caption: Supplemental Material
Genes (15): RFPL2 ZNF555 LZTS3 MYOD1 RPL13A FOXO3 FBXO32 PANK2 MYH2 ZSCAN4 GAPDH MYOG TRIB3 KHDC1L DUX4

Column: supp_gr.233288.117_Supplemental_Table_S5_JD.xlsx-Lost_FSHD1_Genes-Unnamed_5
Caption: Supplemental Material
Genes (1491): LGR5 DUS3L CCNB1IP1 SPATS1 PTPRM EPB41L3 PCDHGA2 RAD21L1 FOXD4L4 STK11 SAFB2 FSD1 FAABTP ONECUT3 NAPG DHCR7 LOC102724197 CAPS GNA11 ACOX1 OR1G1 ZNF343 FAM174C MBD3L4 DEFB129 ZKSCAN5 MAP2K7 PI4KA CD40LG NECAP2 SYNE4 WSCD1 ATP4A LRTOMT VPS16 CUL4A ASPA LAPTM4B PCDHB2 GGT6 FZR1 PAPPA ZNF3 TTC23L LONP1 LIAT1 PABPC4 TGM3 CPLANE2 FCHSD1 USF2 THOP1 RTL10 MYOM1 MYNN CCDC57 FFAR2 TBX1 SLC45A2 RAB12 NUMA1 DMXL2 PSPN RNASE11 PEX26 SAP25 MTNAP1 ISCA1 OR3A1 SV2B AZI2 NXN KHSRP OGFOD3 PRRC2C FGF1 H3-3B EML1 HIRA ZNF655 PCDHB7 FXR1 ADAM33 SLC5A8 BRS3 TANGO2 SMURF1 MBLAC1 TOP3B CALCR TMEM244 SSTR2 FN3KRP RNF14 SMIM5 EEF1A1 ZNF800 ARPIN-AP3S2 RRP15 MED31 NDFIP1 BST1 PWP1 MICAL3 LRRC34 LYSMD2 FCHSD2 OR6J1 YES1 MPND DNAJC21 AP5S1 OR11H12 ADPRHL1 CT47A8 NYAP1 MCEMP1 ZMYND15 DPP9 ATAD2 UTP20 METTL16 PCDHB6 CEMIP NRG3 SPART ANKFY1 DGCR6L HMX1 EXOC7 DAD1 DGCR8 DIAPH1 PIGA CCDC116 GTF2B QRICH2 NTRK2 KRTAP5-8 REXO1 SCRT2 ATP8B3 ITGB4 PFN1 MED11 JKAMP FBN3 C2orf80 TRMT6 NMNAT1 ACOX3 ANAPC15 SCN1B OR5AU1 BPNT1 RABEP1 AANAT ACTRT3 IDH3B CPSF4 MAGEB17 ATRN OR4L1 AVP NLRP1 AGXT2 FUT6 GNRH2 WWC3 YPEL1 RIMBP3 WDR45B SH3TC1 AJUBA CRLS1 ZZEF1 EXOSC9 PCDHB12 TFDP1 C20orf141 ZNG1F PCED1A NCBP3 PCDHGB4 ADAMTS12 RGMA OR2AE1 MACF1 REM2 TSC22D4 PCDHB5 ACTR8 OVCA2 CACNG2 OXT MTCL1 BUD31 ZMAT2 SMCHD1 TRPV1 ESS2 SDCBP2 TBC1D31 PSMF1 PILRA GPCPD1 IKZF2 PCDHAC2 CRYGC SLC52A3 ZHX1 TEKTIP1 DAPK3 CYBC1 PET100 PDYN APLP1 SIRPA ATP2A3 RAD1 FSTL4 KIF1C GABRG2 CLUL1 GNPDA1 AKAP14 RHOXF1 MATK ZNF57 GFRA4 COPS6 ZFHX2 ZNF30 EDDM3A MFSD11 MYO1C TGIF1 MBD3L5 DENND1A HARS2 C22orf15 MRPL52 SLC39A3 GATA3 PCDHB11 EPHA2 EPRS1 PRDM4 PLD2 BRIX1 LRRC45 MFAP2 PITPNM3 RPL36 SLC25A41 ARHGAP28 PCDHB1 DEFB108B PRPSAP1 FUT5 TTR NFIC CT47A10 RPAIN SERPINF2 SAFB MADCAM1 IK IGLL1 SLC22A17 UBALD2 SPECC1L CYP3A43 ERLN VAV1 MYBBP1A EVPL LRRC10 PCDHA11 GPR101 ANKRD20A1 SCIMP GRTP1 SHLD1 HSD11B1L SLC16A3 PCDHA3 PHOX2A VGLL1 THAP8 TGFB2 POP1 ATP6V0D2 PCDHA10 ZNF219 FEZ2 YDJC MCTS1 SPMAP2 RAB2B RHBDF2 PWWP2A GSTT2B ACER1 TPGS1 GNAZ SMIM43 LMNB2 CDC45 HIC1 STARD5 RAB40B UNC45A NTAQ1 SRXN1 CDS2 CRK SAP30BP OR4E2 MKNK2 OR1E1 PCDHA1 PPP1R35 INPPL1 KISS1R TLCD2 CAMSAP3 ARHGAP45 LRRN4 ITIH5 CDK3 MCM7 CNN2 MRPL54 ZBED8 TMEM200A MRPL47 GSC2 NUP58 FOLR3 JADE1 TMOD2 ATP6V1E1 DND1 UBE2N CHD2 APEX1 POLR2I DSC2 LYPLAL1 FCER2 ARHGEF18 VAPA HAMP PCDHGA3 TUBB8B ATP5MF-PTCD1 RNASE3 SMIM24 LRCH4 CPXM1 PCDHA13 CHAF1A EEF2 STAP2 LAMP2 CCNJL FXYD1 CREB3L3 FURIN PCDHB14 GPC2 CLCN4 PCDHB10 GSTT2 ZNF77 FOCAD PCDHGA5 PLPP2 NFKBID IGFLR1 NGDN PSMB6 ATP4B CLN6 TBXA2R ARHGAP26 HNRNPC CLTRN CSNK2A1 IFT27 SKOR1 RPL30 PALM PCDHGA1 SPNS3 DEFB128 CT47A6 ATP8A2 PCDHGB3 PSKH2 OR11H4 AKAIN1 DSC3 TTC5 SMG6 CGAS KLF16 PIKFYVE RPGRIP1 TNFSF14 VAMP4 PCDHGC3 INSR NARF CRIM1 OR4Q3 PILRB WDR62 MBD3L2 PCDHGB1 BCL2L2 TMOD3 TRAPPC14 RNF24 GALR2 CSNK1G2 ATP10B AMER2 SLC43A2 CLEC4M ARRB2 RNF157 GBP3 MAG SACK1A CT47B1 CDK8 ARL1 ADA2 TCF3 WDR18 APC2 LAMA2 CABIN1 SNRPB OR11H1 HTATSF1 MFN1 C8orf76 PLIN3 ACIN1 DSC1 TEN1 PRR22 CSNK1D FOLR1 DHRS2 LRRC8D NAA35 THAP2 GNB1L DOHH PSMB5 UNK SLC25A23 KCNMB2 KCNMB3 ZNF358 HTRA3 KLHL38 KMT2B FUT3 ZDHHC8 CHDH ALOX15 MMP14 MEX3D CCT8L2 CCNYL1 NBPF1 ELANE DCUN1D2 DAZAP1 RSAD2 ATCAY CREB1 SMLR1 KHDC1 METTL17 PEX11G IGLL5 TRIP10 ZCWPW1 CNPY4 TRPV3 TAF7 KHDC3L GDPGP1 CIMIP4 SMARCB1 CDH24 STXBP2 MIF ZKSCAN1 GGTLC3 ENO3 UNC13D PCP2 TXNDC2 OSBP XBP1 BEST3 DCXR TMEM255A THAP7 SLC9D1 DERL1 SUPT16H GP1BB MPST SPACDR C1QTNF2 SPEF2 UBE4B ABHD17A TSPAN8 BTG1 BMX SLC25A11 CRYGB PTTG1 RAP1GAP2 PCDHGA4 GAL3ST4 SOX2 TAF6 FAM9A RAI14 DUS1L LINGO3 ZACN BTBD2 RTN4R BCL2L13 IZUMO4 ZNF750 NSFL1C ASB9 ST6GALNAC2 ITPA SNAPC2 PRKG1 UST CRYGA PCDHA8 GNG7 SPATA22 CDC42EP4 TLE6 OR4K1 ADCYAP1 SCGB2B2 TBCD OSGEP MBD3L3 C14orf93 ANOS1 PCNA ELAVL1 ZNF556 KPNA7 LRRC8B ARHGAP33 CMPK2 ABCA7 CNOT2 GBP7 CDC25B STARD10 FGFBP2 MYL12B RAB21 MED15 DSG2 MEPCE ACTL6A IDH1 TRIM4 JSRP1 MRPL40 COMT TMEM147 RNASE13 PSMB11 TSSK2 HSPB6 CSF2RB TBCB PEAK3 GADD45B ZFR2 HCN2 NKAP DCAF12L1 CFD ATP13A2 AP3S2 RGL4 C9orf153 EPB41L2 NUDT4 SCFD2 TIPE1 MTMR6 PCDHGA11 MYBPC1 SDHB FGFBP1 TXNDC17 GPX4 DPH1 TTC1 SBNO2 COX7A1 LSM7 CAMTA2 CACNA1D SLC7A4 EBI3 TMEM82 ATP5F1D COX6B1 CRTC3 CCDC188 POLR2E LSR MLLT3 FAM91A1 OOEP SPEN OR1A1 AMH KIN C3 CPEB2 SPATA21 GABRB2 TMCO6 VMO1 INTS10 PRODH NCF4 SCARF2 ADRA1D IQGAP1 RNF167 TTC14 CRKL ARAP1 PREP AZGP1 OR10G2 AP1S2 PKN2 BSG TLE2 LRRC30 PCDHB15 PLEKHM2 GPR108 RNASE4 NDUFA2 RIMBP3B UQCR11 KHDC1L TBL1X R3HDM4 SHANK2 VCF1 MECOM NGRN AIFM3 NRSN2 GAB4 HIC2 SPAG16 C20orf202 PCDHGB2 PANK2 MYH6 SRR CTNS ANKRD24 CYP19A1 PCDHA2 TRMT44 UBE2O VPS53 DDT PNP XAB2 RXFP3 SMTNL2 CD70 DDRGK1 CCNA2 TSR1 OR4N5 CYP3A5 C14orf119 XAF1 RBCK1 TRPC3 COX10 PIAS4 GPATCH2 SOX12 PTPRR ARNT2 PLEKHM3 OR1D5 ZCWPW2 PROSER3 SRSF2 ATG16L2 ZNF554 DENND1C CAMKK1 ANP32A TMPRSS11E LRRC9 HMG20B CBARP TRARG1 FFAR3 MYRFL MRPL42 TST SGTA PCDHGB6 CECR2 PCDH1 FN3K NDUFV2 CACNA2D3 SIRPD SH2D3A RNF212B PRR32 MISP GRID1 PSENEN SLC23A2 SLU7 RFNG CT47A5 FHOD3 CENPB YJU2 WDR81 EOMES GBP1 FBXO32 ZHX2 GLDN P2RX6 MAP2K5 TIMM44 CMC1 SHC2 CT47A9 AP4M1 GALK1 ANXA5 PIK3CA ZMAT3 TRRAP BCL2A1 NUP88 ASCL4 FABP6 INCA1 HDAC3 ASB11 PCDHGC4 PRNP ARAP3 CACTIN UBOX5 SPNS2 CHGB AZU1 TRAPPC5 CROCC CT47A7 MIER2 SIRPB1 KCNQ5 OR1A2 SLC25A1 LRRIQ4 IL17RA C20orf96 RPS15 TUT7 CD209 PCDHGC5 OR11G2 CT47A1 TJP3 LPL SPATA17 GPR42 ZNF555 OR4F17 GEMIN4 LAMTOR1 SEMA6B METTL4 PPP4R1 SAXO5 MYL12A PRR36 RAB36 MTHFS PCDHA5 TUSC1 IL16 CPSF4L PCDHGA12 KLHL33 ZNF557 S1PR4 CRYGD RTN1 MGAT5B SLC39A11 SDHAF1 ZBTB32 CYB5D2 P2RX5 OR4K5 ZNF639 MCOLN1 SHD ATP5F1C SECTM1 LAMP1 CLUH GIPC3 EBF4 NADSYN1 CA5B TYROBP ZSCAN21 ZNF280B RTN4RL1 KLHL22 CT47A3 WBP2 BID HAUS4 OR1E2 MID1 TMEM200C MARK1 CT47A2 PCDHB16 CPZ SLC4A11 DCLK1 ZBED11 ABR NPHS1 NR3C1 FERMT1 OR4K13 EDDM3B RECQL5 ST8SIA2 GNA15 B4GALT6 RNASE6 ARVCF FOXD4L6 CADM1 RBP7 ENOSF1 GRM8 PROKR2 DGCR2 PCDHB4 TUBB4A GBP2 VPREB3 RFX2 ZBTB17 SERPIND1 THOC1 DNAAF9 PPM1F PVRIG KIRREL2 FAH DHX33 FER1L6 C19orf25 GTF2F1 GBP5 PELP1 HDGFL2 DMKN CHCHD10 RNF6 SLC25A34 RASSF2 SLC13A5 SYCP3 GABRA1 TAPT1 APCDD1 SDK2 PLPPR3 GBP4 NDRG2 TCF15 PRDM1 OR1D2 LIN37 OR4N2 PNPLA6 CALML4 ABTB3 TMC2 PIR NMRK2 ARID3A RNASE2 AP3D1 GGTLC2 TAX1BP3 GRPR ZRSR2 TUBA8 ZNF599 DRICH1 METRNL PCDHA9 ZNF774 RNF121 ARPIN STAG3 LEO1 ST6GALNAC1 SEC14L1 SHROOM2 IL18BP ARHGEF6 GRID2 FOXJ1 FBLIM1 MIS12 DEFB126 DNM3 CHRNE C2CD4C GOLM1 PLIN4 TRMT2A RALBP1 RPA1 TAF3 FMO4 ZNF792 FXYD5 C17orf100 QTGAL DGCR6 PLIN5 SOHLH2 ARHGEF19 BHLHA9 USP6 IARS2 MRPS26 MAP2K2 DERL2 PCDHB8 SMOX PIMREG RIDA PIEZO2 NBEA RIMBP3C ZBED8L ABHD17C LRRC31 HASPIN METTL23 SIPA1L1 CLEC4G KYAT3 PRMT5 SRARP SPESP1 PRND DEFB132 BCL2L2-PABPN1 VPS33B LRG1 ANO4 NRTN OR10G3 DLGAP1 CIRBP FFAR1 GNB4 KRTDAP MRPL38 OXA1L GAMT MICOS13 CT47A11 ZBTB33 YWHAE TICAM1 ARHGEF40 LZTS3 UPK1A VEGFD OVOL3 C1QBP FKBP1A AP1G2 ANKRD12 OR4M1 RNASE12 C1orf115 TRAPPC8 PROM1 TMEM74B NOP56 PRPF8 GAPDHS NOTUM TOX4 MINK1 PRLR POLRMT PTPRB PCDHA12 CDC34 PCDH12 ZSCAN25 MOB3A POTEG OR3A3 RSPO4 LPIN2 PARP2 SLC7A7 SPDYE3 TIMM22 MCM8 CETN1 DEFB127 ZCCHC3 FOLR2 CYP46A1 MFSD12 PADI2 SCARF1 STK35 SHISA2 ZNF710 TWSG1 KRTAP5-7 METTL21A CLCNKA ZNRF4 CIMAP1D MYOC SIRPG CT47A12 MAVS DHRS4L2 ITGA11 FGF22 CENPX MAPK6 SCML1 ADAM12 OR4K2 MLLT1 ABLIM2 CHD8 FAM9B L3MBTL3 FOXD4L5 TGM6 AMACR PCDHAC1 RAB3GAP2 SUSD2 MYH7 DHRS4 TMEM121B TNFSF9 ZNG1E CATSPERD ARPC1A PCDHB13 TMEM259 U2AF1L4 REEP6 PDAP1 SLC7A8 PIAS1 NR2F2 GGT5 CT47A4 LGI4 BBS7 LAMA1 PTPRA CORO2B PTH2R OR11H6 GRIN3B ZHX1-C8orf76 KIDINS220 SF3A2 ZBTB14 SH3GL1 L3MBTL4 DCP1A TIMM13 SERPINF1 MXRA7 PIP4P1 CLIP3 DDX43 RAB31 ZNF789 P2RX1 CLCNKB XKR3 ZNF74 RETN ARPC1B ARRDC5 CLTCL1 DELE1 THTPA ZNF232 SNAP29 PRTN3 RPH3AL SOX9 CHPT1 ADAT3 SPEF1 KRTAP5-9 ADRA1B SPRY4 DERL3 UTS2R TM4SF5 SRP68 BCR NHS MYDGF SALL2 FBXL5 CYP3A4 UFD1 POTEH FAM110A C17orf107 PARM1 PCDHB3 SASH1 RSPH14 EFS SLC25A2 KCNMB4 ZNF181 HDDC3 PCDHGB7 PPP1R3E USP14 CD22 TYMS CFAP161 SCG3 WASF3 ADGRE1 SCLT1 KRTAP5-10 SELENOK CMTM5 PCDHGA6 PPIL2 CSTF2T CCT2 PLK5 GJC3 SLC7A13 RNASE7 RNASE1 PABPC3 VMAC FAM187B CCDC117 C22orf39 ITIH2 GLUD2 EVI5L PDE2A SMYD4 AIPL1 CCDC169 NIPAL2 SIRT6 PLEKHJ1 MTO1 PCDHGA8 RBM23 TMEM239 CXCL16 SPHK1 COLEC12 OR3A2 LRRC74B HDHD5 LRFN3 POTEM TMIGD2 DIRAS1 WDR55 HAUS5 TPPP2 ABHD4 CLDN5 CCDC39 KIAA0753 TEKT1 SLC17A5 OR4K17 ACSBG2 OR6S1 SZRD1 KRTAP5-11 SLC52A1 PCDHA7 IL25 MYO15B RHOXF2B EMILIN2 GLTPD2 PRODH2 RAC3 RILP ADK CD38 VPREB1 ACE2 ALKBH6 FAM131C NDUFS7 HEXD CUL4B TLNRD1 ARHGAP18 SIRPB2 DDTL DPPA5 MNT TEX19 RELL2 EEA1 PRCD YTHDC1 PABPN1 MTDH PTCD1 PTPRS LRRC8C SBSN TLE5 FXYD3 PAFAH1B1 RHOXF2 CYP3A7 DOT1L CELF5 SLC2A11 L3HYPDH SGSM2 PCDHGA7 KDM4B FOXK2 CCL25 RAX2 TXNRD2 MAPK1 GPR135 CCDC169-SOHLH2 RANBP1 C1GALT1C1 ANG ZNF302 RGS6 MRM3 TRIM47 GPR143 ADAMTSL5 PLEKHG7 CCSER1 SEMA4B ERBB4 NDUFB5 RBM42 METTL13 SCAMP4 GZMM ZNF280A ETV2 MBOAT2 MIDN COG1 MCTP2 GRAMD1A SNPH PVALB PRAME OR4K14 ITGAE CLDN34 CLPB TMC3 CD7 SHPK ID2 UBE2L3 HCST TEP1 GABRA6 RIMS1 RNASE9 SLC39A2 FEM1B VWC2L CLNK ATP1B4 ZFP3 HOMEZ SPIC ZNF565 ZNF70 BTC PTBP1 USP18 ERICH5 PADI1 GLOD4 AGTPBP1 FBXO42 NDC80 METTL3 SFMBT2 ATP5MF DSG3 ZFAND6 HSPA12B GNGT1 CCNA1 DSG4 CAPNS1 TBC1D20 PRSS57 SPAG7 AGFG2 CYGB FBF1 TTLL13 ZFC3H1 ANXA13 JMJD6 ADGRG4 TRIB3 CCDC175 PIP5K1C TBC1D32 PCDHGA9 ASPSCR1 C1QTNF3 LZTR1 CLPP FZD5 RNASE10 CRB3 LRP10 BMP8A LAMTOR4 BLM APBA3 SLC30A10 RNF126 LRRC8E ST20-MTHFS HHIPL1 NCLN HLX DSG1 ZBTB7A MAN2A2 HARS1 RANBP3 ANGPT4 GBP6 SOX11 FAM174B OAZ1 MB21D2 CIB1 RBMX PCSK4 PCDHA4 SLC25A18 EFNA2 MATN2 CTXN1 TRIM65 RCCD1 SAMD3 ZNF594 UBE2G1 GRK1 GP1BA ADISSP NDUFA11 MED16 GPS1 DAAM1 HPN ZNF394 HSPB7 TMEM253 TMEM230 FES OR4K15 PCDHGA10 TGFBR3L RNF144A MMP11 PITPNA FASTKD5 GPR78 SIGLEC1 TMPRSS9 IDH2 MBD3 FBXO39 RBMXL1 EMC6 ALKBH7 INPP5K GNPTAB RNASE8 FEM1A PRC1 TLCD3A MESD SLC25A52 RAB3IP DNAJC19 FRS2 FGF12 FASN SDF2L1 FSTL3 GSTT1 IL17RB CEBPE PCDHA6 RFLNB FXYD7 JPH4 UBXN6

Column: supp_gr.233288.117_Supplemental_Table_S5_JD.xlsx-Lost_FSHD1_Genes-Unnamed_13
Caption: Supplemental Material
Genes (995): CXCL16 CYC1 RMDN1 PGRMC2 RAB8A SMG6 IL17RC SLC6A11 AUNIP QTMAN SMYD4 STIMATE-MUSTN1 RNF4 GLT8D1 PLCE1 PNPLA4 PCDHGA6 TBC1D3G FUCA1 NOC3L PGBDF PCDHGB2 RABEPK STAB2 NEK6 MRM1 RIPPLY3 RELL2 SELENON NR4A3 LDHAL6B PITPNM2 LURAP1 RFT1 PARP14 COPS7B OAZ2 BRI3BP SCX MMP28 SHROOM2 GARNL3 PCDHGB6 SHPK STIMATE RFLNB SLC25A47 EFHD1 DHRS11 ATXN7L3B PDZK1IP1 CCL16 MGMT DPP10 LDLRAP1 INTS2 MTRFR PELP1 PRRT3 ARPC5L ZNF595 NICOL1 NGEF PCDHGB3 TULP4 CTNS ARL4C LYZL6 PRKCI CACNA2D3 KCNH6 IDUA UGT1A6 PAK2 RRP12 GABRB2 TAX1BP3 PSME1 ARSL ZNF217 RPA1 PLK4 SLC25A16 DIS3L2 VEPH1 TBC1D3B SAG AOC1 ICE2 SCLT1 FCHSD1 CAMTA2 FAM81A PCDHGB7 FAM32A TONSL GRINA CYYR1 TGM1 CCL3L3 HRH1 DHRS1 PFDN4 ZZEF1 RAP1GAP2 RAB8B ZBTB43 C4orf33 OR1E2 ABHD14B GALNTL5 TMEM82 NT5DC3 KYNU FSAF1 C10orf95 KMT5A DNAJC12 KCNJ6 TACO1 FAM9A ACY1 RTN4RL1 VPS53 SPATA3 DYNLT2B GIMAP2 VPS37B ITIH4 WARS1 CPEB3 IFNLR1 LRSAM1 ASTN2 CTNND2 TLCD3A LAD1 CCL18 PTPN7 PAFAH1B1 CYP4X1 ADCY5 EIF4E2 OGA PCDHGA9 PFN1 SCARB1 PTPN14 GABRG2 HSP90B1 GALNT11 KHNYN OR3A1 SP100 MINK1 PCDHGA2 MACO1 SMTNL2 PCDHGA3 FBXL6 ASAP1 RNF167 TM9SF1 CA12 UGT1A7 SLC6A1 CLIC4 AGT GPD1L CMTM7 NAV1 SLC25A34 RPL12 PDE6D ZNF517 MKNK1 NACA2 OR1A1 ECEL1 MED11 HSF1 CYP2E1 LRRC41 AGAP3 HGH1 CYP26A1 LRRC24 GIMAP6 CCL15 CMA1 TRIM67 ENO4 SRARP PPP3R2 GNL3 PRKCD ARMH3 TIMM17A GYG2 SLC2A8 TTC13 NSUN4 YWHAE BRK1 METTL2A IL22RA1 PCDHGA8 ANKFY1 SEC22A TLN2 PCDHGC4 C1QTNF2 RPS27L GIMAP1 DIAPH1 SMCO1 EIF2B1 FBXL15 SP140L CNGB3 UBE2G1 ARHGAP15 MAF1 VPS41 PGBD5 KMT2C SNORC IFRD1 CCL3 DNAH1 WDR11 VPS28 GTF2A2 RDM1 DNMBP ADCY4 RIPK3 ZNHIT3 IMMP2L RNPEP UBC PIGX SHARPIN SPON2 OR1D5 ZNF79 LYPLA2 EXOSC4 ATG7 GNPAT TMEM176A ABR HIP1R SPRN DYNLT1 SCRT1 GTF2H3 INVS DNAJC16 NCOR2 RUFY2 PCDHGA12 AMPH CCDC92 INPP5K NFATC4 ZNF189 PSD ARID1B CBLN3 MTFMT DOCK4 AATF PTTG1 ARRB2 LRRC61 ATG16L1 PCDH12 CHRND TDG STRADA FAM114A2 TM4SF19 FOXD2 GABRA6 GOLGA1 ZNF860 TMUB1 SMAD2 CARMIL3 PCGF3 DMBX1 STS CYP4A11 PLEC SLBP TRIM32 FRAT1 MPLKIP MAP3K3 MAN1C1 GNPDA1 ASPNAT RNF20 LMX1B ATP2B2 CRYGN FASTK CDK5 PSMD1 TEX51 ZBTB7C NIPAL3 GALNT2 WDR97 SAMTOR FGF1 KCNJ13 KCNIP2 PPP1R16A MYOF SPRY4 LTB4R2 FOXH1 ZNF34 TMTC3 RPH3AL SLC39A4 CHPF2 GIMAP8 PSMB6 WWC3 TMEM181 NLGN4X TTC1 BHLHA9 HNRNPH3 CYP46A1 EVL NXN DUSP14 PCYT1A C2orf72 TNKS2 DENND1A USH2A ZEB2 CTIF EZR RSPH3 GP1BA MTFR1L WNT5A PCDHGB1 RHD CLUH SRSF10 GRHL3 REEP3 ITIH3 NEDD8 SPATC1 MNT STIL DGKQ INPP5A SUGCT GRIA1 PDIA5 RHCE SPP2 OR13A1 TIGD1 ZNF232 PAPPA SLC52A2 ATPAF1 DCP1A SRRM1 CCL4L2 TRPV1 TKT HCFC2 RILPL1 MOB3C CCL4L1 ADAMTS1 NSD2 LRTM1 PPM1M TNNT2 NPPC PCDH1 FAM9B NCMAP UQCRH HACD2 GEMIN4 CASP9 PHF7 ZNF732 SPCS1 AGMAT STPG1 PSMB7 CENPF TTC3 PDE6B KCNJ12 SNRNP35 SLC25A29 ZFYVE28 ALDOB ARSF TRPM8 LHX2 GLTPD2 ANOS1 OLFML2A MROH1 EBF3 USP3 UGT1A1 PTX3 MRM3 NEU2 PCDHGB4 MED13 CCT5 IRF9 P2RX1 ABCF2 DGKD AP2B1 TMEM242 PCK2 INPP5D RECQL4 PLEKHO2 ZNF7 ANKRD33B EFCAB3 FANCD2OS MYO1E IGFN1 SLC49A4 RHOBTB1 CSNK1G1 SPEN IPO4 WDR53 KCNK18 CLDN11 KITLG PTMA GBX1 LTB4R CUEDC2 ASAH1 LETM1 ATAD1 FGFBP3 REC8 MFSD8 SKIL SCAI ARHGAP39 ABCB8 SPG21 BEGAIN P2RX5 SEMA3G CCL14 CAMK1D SYNE1 WDR38 VCX2 TANC2 ERI1 GLYCTK DGAT1 SLC68A1 CYP24A1 ADCK5 SIM2 ZFP3 PHYHIPL ZNF251 GPR160 CCL23 CCNJL TAGAP GIMAP7 APH1B POMGNT1 GAS2L2 DYRK1A GPAA1 TCTN2 PHLDA3 IL17RE ZNF141 LACTB STX17 TEX38 UBXN7 NRL FGFR3 TMED2 PCDHGA11 ROPN1L SUFU TSR1 HMGCL C8orf82 ALAS1 VCX3A CIAO2A CELA2B C17orf78 TRAPPC9 ARV1 SPNS2 CPLX1 SBNO1 SLC25A11 TINF2 NISCH IPO9 PRSS56 PLPPR1 KNCN PCDHGA10 TPM4 EXOC6 SIRT1 INCA1 CSRP1 MYO1C FGF8 SLC52A1 RNF111 ASB10 ADCY8 ANGPTL2 TM4SF5 FAM131C CDK13 OR10H1 ARSD FANCD2 ITGAE MXRA5 NKX1-1 NEDD8-MDP1 NR6A1 BCAS1 OR1E1 KCNK2 UGT1A4 MUSTN1 ATP6V0A2 SDR39U1 SYNRG PARP10 SHTN1 CCDC85C MAEA USP6 DDI2 TMEM176B RLIG1 DELE1 KCNK9 OR10H3 MYL5 NYAP2 HHIPL1 RASL10B LHX1 GPR143 FAM53A BRIP1 UGT1A3 SLC33A2 FOXE3 RBPMS2 PPP1R3C POU6F2 PRKAG2 SLC7A14 OR1G1 UGT1A8 PPP6C CRELD1 ZMYND15 MGAT4C C17orf107 KCNH2 VIP USP40 COMMD5 RSRP1 PPP1R3B MXD4 NOS3 CDK2AP1 NR3C1 LIAT1 ALPP TSHZ2 IRAK2 C1orf198 ITM2C ANKDD1A RARRES2 NOP9 CCNB2 GGT6 LSMEM1 CMBL ZNF721 CPNE3 CYB561 CAMKK1 CHRNG CPN1 VCX3B FBXL22 FBXO5 PHC3 RPL11 CYB5D2 SP140 SMYD2 SFMBT1 RPL35 RILPL2 SPATA22 FBXO45 TMEM50A B3GNT7 HSPB7 PITPNA SLTM ATP2A3 ACE ARL8A OR1A2 PCDHGA1 FBLIM1 CEP19 TLK2 OSBPL10 CTBP1 NFKB2 WDR82 MVB12B DNA2 BTAF1 CLCNKA SLC43A2 SFXN2 CTNNA3 DPH1 ABCB9 EPS15L1 KIF1C OPLAH RGS17 SLU7 HDAC3 WDR86 HJURP PARD3 CPSF1 LMOD1 VPS26C SNX22 ASIC3 TMEM168 GIMAP5 TMEM129 ZDHHC19 PIGW DDX52 NAT2 PAQR7 GAK SNX1 C8orf33 SERPINF2 NCBP3 PLEKHM2 BNIP2 SGSM2 RABGGTA TBC1D3H GSDMC CELA2A TMEM175 PSME2 TRARG1 PDZD8 HNF1B CNR2 DKK1 SLC35G1 DEGS2 NT5DC2 ENO3 SEMA5B TACC3 RFLNA SERPINF1 RNF14 BOP1 TNNC1 CHRNE RNF168 SNX9 RNF31 ZNF664 FOXB1 TIMM22 ABHD18 LRRC14 TMEM9 TSSK4 YAE1 ELF3 CMTM8 HAUS3 MDP1 NAT1 ERP44 ALOX5 SLC51A CLDN34 DOCK10 PIGG OR10H4 DNAH10 LIMD2 RALA AP1M1 TRIM8 HIC1 WDR25 SRGAP3 MINPP1 ZBED8 FAAH SLC26A1 PRKG1 CYP4Z1 CYRIB MROH2A ATP10B RAB11FIP2 HERC4 MTRF1L VHL APP MFAP3 FAM89A BAP1 GALE ZC3H11D CYP4F2 HERC1 CMPK1 FNDC1 OR3A3 BNIP3 EMC6 DHX37 SHISA4 NELFA ITIH1 PWWP2A CIDEB RORA ZFTRAF1 ZNF609 PKP1 RILP PCM1 AACS PIF1 GABRA1 CLDN14 TRIP4 SYF2 PCDHGC3 NR5A1 FGFRL1 MYPN PPP2R2D ARHGAP26 ATG9B TNNI1 KLF2 DDX55 NYNRIN CCL5 GMPR2 TMEM132B ACTR1A PBRM1 FABP6 ADGRL2 ACTR3C ABHD14A-ACY1 DUSP10 ZBTB17 ZBTB34 CACNA1S GIMAP4 NMUR1 CYP4A22 METTL16 RUNX3 DENR PRPF8 SRR CAPN9 TATDN2 RALGPS1 MYCT1 STT3B P2RY14 ALPI OVCA2 ZNF250 ATPSCKMT RPL29 TWF2 GIGYF2 ARL6IP4 WBP1L PIK3R3 PCLAF SYCE1 ZDHHC14 NEK4 ATOH7 RNF212 LARP1B NUCLEOLIN VCX HSPBAP1 CNBD1 TAL1 MYO19 CIB3 HEATR9 PGAP4 DCAF11 SLC4A2 DUSP7 PRKX DAP POLN TSPAN1 GRIN3A HSH2D RHEB OR10H2 SYNJ2 MYBBP1A ADGRD2 DAPK2 TADA2A TEX44 GPT NDFIP1 ZNF16 CCDC62 PCDHGC5 NPM3 SLC18A2 PAPSS2 CLCNKB CCL3L1 CAB39 BAAT RAD54L ASPA CLCN4 POC1A SPNS3 HLCS KCTD3 UGT1A10 CYP4B1 CYP4F12 GLT8D2 MRPL50 ARAP3 GPR37L1 UVSSA HTR2B CEP290 CTRC MED12L PPIB TBL1X NUB1 TAF15 CCL4 KIFC2 NRROS UQCC5 MRC2 YY1 PCDHGA4 GLOD4 REPIN1 COG2 PBLD GCNT3 ADAMTS5 OGFOD2 GPR55 FRAT2 MPHOSPH9 TNKS ZNF277 GTF2H5 TBC1D3C EFCAB14 PITHD1 WDR81 GGNBP2 UGT1A9 EMC9 CATSPERQ PUDP CRK MYOM3 STAB1 VMO1 ARMC9 SMARCD3 FITM1 SLC49A3 MAST2 SEC13 ATP5ME TPM1 TLR9 ALOX15 CYP26C1 ZNF775 SERAC1 TLCD2 SCARF1 OR1D2 UQCC6 RCAN3 SPAG7 PSD3 CPNE6 RPL8 DCAF7 PNRC2 EML1 ELOA UGT1A5 PIGP NUTM2D ARL3 EMC3 JADE1 GHRL ANXA2 CHMP4A CYP4F11 ASCL5 PLD2 PCDHGA5 TRPV3 OR10H5 FBXW4 ALPG SYTL3 OR3A2 HASPIN DOCK1 ARSH TBC1D3F ERC2 PCDHGA7 ACACA

Column: supp_gr.233288.117_Supplemental_Table_S5_JD.xlsx-GSEA_Datasets-Dataset_of_unloading_disuse_muscle_atrophy_GSE21496_-_Gene_set_lost-activated_genes; supp_gr.233288.117_Supplemental_Table_S5_JD.xlsx-GSEA_Datasets-Dataset_of_muscle_hypertrophy_induced_by_heat-stress_GSE12474_-_Gene_set_lost-activated_genes; supp_gr.233288.117_Supplemental_Table_S5_JD.xlsx-Atrophic_genes_expression-Unnamed_1; supp_gr.233288.117_Supplemental_Table_S5_JD.xlsx-Atrophic_genes_expression-Unnamed_7
Caption: Supplemental Material
Genes (181): RECQL5 ADK LAMA1 PTPRS RAI14 DOT1L CSNK1D FURIN TRMT6 SAP30BP MICAL3 SMOX ARNT2 NAPG FRS2 SAFB DERL3 TXNRD2 ENOSF1 FCHSD2 RNF126 PAPPA TLCD3A SMYD4 ZMAT3 WDR81 MTDH ZNF3 GPR108 DERL1 RUFY3 FBLIM1 NUMA1 PEX26 PDAP1 TBCD FAH SBNO2 PPP4R1 ARAP1 DCP1A WDR45B PIAS4 CSNK2A1 SAFB2 PLPPR3 OXA1L TRIB3 CTNS ELAVL1 PLIN3 RNF24 TRAPPC8 MESD MLLT1 MRM3 FES DAZAP1 PTPRA PDLIM5 GTF2F1 LAMTOR4 TIMM44 CRTC3 ARPC1A AP4M1 METTL23 SIRPA LMNB2 MB21D2 RAC3 SEC14L1 OVOL3 RANBP3 ATP5F1C SASH1 CORO2B FZR1 KDM4B BSG CHRNE GPCPD1 CCDC57 MRPS26 UBE4B KIF1C NLRP1 FGF1 ADAM12 SMURF1 ANKFY1 VPS53 MIER2 PIMREG NDUFA2 BID SPEN USP14 LAMA2 LAPTM4B CHD8 PCDHGC4 JKAMP DIAPH1 PRCD OSBP OGFOD3 RAB31 RALBP1 TBL1X SIPA1L1 SMG6 UBE2L3 GEMIN4 NARF S1PR4 SPART MACF1 PRDM8 LPIN2 ZNF555 KIDINS220 ZSCAN21 HIC2 TSC22D4 TBC1D20 MOB3A DELE1 FBXO32 ATG16L2 SF3A2 ARID3A TMOD3 DUS1L MED16 CFD POLR2E UBE2G1 FOXK2 CABIN1 SLC2A11 NDC80 TRIP10 RAB21 APBA3 JSRP1 GRSF1 PAFAH1B1 NUDT4 REXO1 AP3D1 ANTXR2 LRRC8B RHBDF2 ZBTB17 FBXO42 IDH1 PRPSAP1 KCNQ5 SCFD2 PLD2 BCR IQGAP1 NSFL1C ZNF710 ARHGAP18 RAB12 PIKFYVE PPM1F RFX2 ZDHHC8 PIP5K1C POP1 PREP PSMF1 CRKL NCLN GRIN3B MAPK1 MAPK6 REM2

Column: supp_gr.233288.117_Supplemental_Table_S5_JD.xlsx-GSEA_Datasets-Unnamed_1; supp_gr.233288.117_Supplemental_Table_S5_JD.xlsx-GSEA_Datasets-Unnamed_17
Caption: Supplemental Material
Genes (162): CSNK1D RNF126 VPS53 MIER2 TIMM44 TBCD KIF1C MACF1 DAZAP1 PPP4R1 RAB31 LAMA1 CCDC57 GRSF1 LAMA2 NAPG NSFL1C PREP GPR108 DCP1A ZMAT3 SPEN NUMA1 RAB12 FURIN RAC3 TSC22D4 MLLT1 DOT1L PDAP1 POP1 PTPRA KIDINS220 TRIP10 ARPC1A MRPS26 DERL3 ANTXR2 ARID3A IQGAP1 MICAL3 TLCD3A FBXO42 MAPK6 HIC2 SPART IDH1 ZNF555 LPIN2 ADK LAPTM4B RNF24 SMG6 SBNO2 POLR2E TXNRD2 PAFAH1B1 ATG16L2 TBC1D20 OXA1L SAFB AP3D1 CHRNE SMOX NARF SIRPA USP14 APBA3 CRTC3 CRKL NUDT4 DELE1 DERL1 FRS2 FBLIM1 BCR MRM3 PIP5K1C PAPPA RECQL5 CTNS PCDHGC4 RHBDF2 ELAVL1 PIMREG CHD8 FOXK2 UBE2G1 SASH1 RUFY3 WDR81 FZR1 FAH BSG LMNB2 TBL1X CSNK2A1 SF3A2 REXO1 DIAPH1 SAFB2 UBE2L3 CABIN1 JSRP1 ADAM12 SMYD4 PRPSAP1 RANBP3 REM2 PEX26 NCLN MAPK1 SEC14L1 SMURF1 MTDH PRCD SIPA1L1 ENOSF1 ZSCAN21 CORO2B FBXO32 AP4M1 LRRC8B PRDM8 CFD RAI14 PDLIM5 ZNF3 SLC2A11 FES RAB21 PPM1F ATP5F1C GRIN3B PSMF1 BID DUS1L ZNF710 SCFD2 PTPRS RFX2 PLD2 KCNQ5 MESD NDUFA2 RALBP1 ANKFY1 TRIB3 OVOL3 OSBP FCHSD2 FGF1 SAP30BP ZBTB17 ARNT2 ZDHHC8 GTF2F1 ARHGAP18 UBE4B GEMIN4 PIAS4 TMOD3

Column: supp_gr.233288.117_Supplemental_Table_S5_JD.xlsx-GSEA_Datasets-Dataset_of_unloading_disuse_muscle_atrophy_GSE21496_-_Gene_set_lost-repressed_genes; supp_gr.233288.117_Supplemental_Table_S5_JD.xlsx-GSEA_Datasets-Dataset_of_muscle_hypertrophy_induced_by_heat-stress_GSE12474_-_Gene_set_lost-repressed_genes
Caption: Supplemental Material
Genes (46): IL16 SLC7A7 CCNJL C1QTNF2 UNC13D ADA2 SLC43A2 RTN4RL1 FZD5 ITGAE SPNS2 MATN2 AMH UTS2R SLC4A11 SDK2 CXCL16 ELANE GAL3ST4 PRODH TBX1 MECOM CYP46A1 DIRAS1 LZTS3 ABR PRLR NHS P2RX6 SHD RAX2 ART3 ATP4B CEBPE GATA3 CYP19A1 SPEF1 ITGA11 PCDHGA1 CROCC RPH3AL P2RX5 LSR GNG7 SHC2 ANXA13

Column: supp_gr.233288.117_Supplemental_Table_S5_JD.xlsx-GSEA_Datasets-Unnamed_9; supp_gr.233288.117_Supplemental_Table_S5_JD.xlsx-GSEA_Datasets-Unnamed_25
Caption: Supplemental Material
Genes (39): SLC43A2 ANXA13 FZD5 IL16 SDK2 ITGA11 SLC4A11 CYP19A1 C1QTNF2 AMH RPH3AL NHS PCDHGA1 CYP46A1 MATN2 GAL3ST4 PRODH TBX1 CXCL16 GATA3 SHC2 RTN4RL1 SHD P2RX5 CCNJL GNG7 UNC13D CROCC PRLR LSR ADA2 DIRAS1 ABR SLC7A7 ATP4B ART3 ITGAE CEBPE UTS2R

Column: supp_gr.233288.117_Supplemental_Table_S4_JD.xlsx-Repressed_genes_expression_MB-Unnamed_1
Caption: Supplemental Material
Genes (629): PDZD4 GRIK4 CASZ1 FIBCD1 SIAH1 ACY3 TOGARAM2 TMEM238 TRIM69 SCARA5 CTSF ACOXL GFRA1 SUB1 RTN4RL1 CAMTA1 CA14 DUOX1 ADCY4 MVB12A TIMP4 CYP46A1 GOLGA8N TRABD2A ZNF396 SLC22A23 VSX2 CR1L MYH11 PRR5 TNFRSF4 PARD6G TNNI1 LIMS2 FGF6 PCDHGA2 ELANE ADGRG1 TOP1MT CISH CREG1 CPT1B ANKRD45 RAPGEF3 ZSCAN31 EXTL1 GALNT18 PAX8 OTX1 ADAMTS8 SLC2A5 ABHD1 C4B COLQ C10orf90 CCNJL CYP1B1 SLC22A14 PRKAG3 CIROZ POPDC2 CLEC18C MC5R SPINT2 PHGDH APBA1 RASA4B OR2AE1 HSD11B2 MMP24 JPH2 C19orf38 LMNTD2 EMILIN3 FAM163A JUP SPECC1 PCARE COX19 GPR17 COXFA4L3 LZTS3 C1orf50 SH3RF2 C5orf52 PSMG4 LPAR2 SORL1 KCNMA1 ATP2B2 UTS2R DRD4 ZNF705A ADAMTS10 CCR7 P2RX6 EPHB2 RPL37A SLC4A3 FZD9 KSR1 RASSF7 LDHD TRIM73 RIMBP3 CATSPER1 CROCC DAXX PNPLA7 CXCL13 ANXA13 RHOF UCP2 CAPN10 TMEM132A RYR1 ELN RGS16 BST1 ASB4 CEMIP DLEC1 APLN GDPD5 TACC2 PAK3 SLC25A21 TG SHANK3 ALOX5 CASTOR2 SCUBE1 FZD5 SHBG VASH2 MSI1 GRAMD4 TESMIN NEDD4L PTPN3 PRICKLE4 EPS8L2 GPD1 ARHGAP4 RBM20 EGFLAM POU4F1 COL9A3 CCDC78 ABCA4 STMN3 PROZ LZTS1 PRRT4 P2RX5 ANGPTL2 APOBEC2 ITGAE KCNQ4 MFAP3 BTBD16 GRK6 DNAH2 CSF2 DPF3 TSC22D3 TRAF3IP3 HOOK2 LRRC73 SACK1F C1orf116 ATP1A2 RSPH6A PCDHGA1 HGD NR1I3 ISLR2 NR1I2 ABCG2 ARMC3 EPHB3 ZNF704 UTS2 C2orf81 MYL10 LTC4S IL16 DIRAS1 TSPAN11 CYTH4 ADAM8 GABRR2 PRODH DMTN SLC29A4 SDC3 BCAM RIPOR2 CELSR3 HEATR9 VAMP8 PRKCH PARP10 NFATC1 ACCS IL17D KCNJ11 ENDOV HAPLN1 RGR ABAT TMEM54 AQP6 DNAJC5B TNNT2 CPA4 TSPAN15 CNNM1 NDUFA12 TCF21 NUTM2B ERN2 EFR3B LTB4R RENBP ALDH1A2 MAP1LC3C MYORG TCF7L1 LGMN SMYD1 KCNC1 RIPOR3 CD37 M1AP ACAN HOXA13 TMEM163 PRLR AFF3 TMEM8B CACFD1 TRIM72 DNM1 STX1B PLEKHG6 TFEB SMARCD3 MAST4 LAG3 PGAP4 CSGALNACT1 PAQR6 SULT1A2 TMSB15A NHS MCOLN2 GNA14 TMEM119 ARHGEF3 TMEM169 MESP1 RNF224 MYBPHL SDC1 FMNL1 TSPAN9 STON2 CAPN9 LCT KCNJ5 NRIP3 IL4 SPTBN5 NELFA CACNA1C LYNX1 SLC2A8 SAPCD2 CNPY1 PLEKHA6 GAL3ST4 SARDH CEBPE PSORS1C1 MEGF10 CCDC159 MECOM ABR DAGLA PROX2 GATA3 GNAS TRADD SCOC PGAM2 SLC43A2 ST3GAL5 DAPK2 NIPAL4 ULBP2 GOLGA6A SCN3B CHI3L1 NANOS3 MAD2L2 FAM171A2 CPA1 ZIC4 MSANTD1 MN1 LHFPL5 PDGFB ZP3 LIMCH1 GSTO1 WDR41 SEMA6C SLC7A7 SPATA18 FRMD4B EGLN3 POU2F2 SMPD3 MATN2 GOLGA8H GLDC CNGB1 BFSP2 TIAM1 FCHO1 MCAM TRIM22 CATSPERQ KCNIP1 TRIM54 SUSD5 SLC37A2 PPP1R14A LRRC61 ADAMTS14 ETNK2 KCNA7 DCST1 MAPK15 SPTSSB COPZ1 MYO7B CCDC40 C4A CPOX RHBDD2 DAB2IP HOXB5 MTUS1 MAF DYRK3 NTF4 PYCR1 NEDD9 KCNJ9 MLN LRRC75A CPZ ART3 SPMIP5 WDR97 LSR SUSD4 BTG4 RCN1 DNAH1 SH2B2 PRSS56 TNFRSF9 SLC12A8 MICB WNT3 DYSF TAMALIN PITX3 ALG1 ATP1A3 ABTB2 HOXC13 SHC2 TBX1 SYNGR4 ALDH5A1 CELF6 SLC28A1 SHF SHD CBFA2T3 TNFSF8 AFAP1L2 GNG4 LRMDA AMH SCNN1D GOLGA8R CAND2 SMIM22 TMEM190 MACROD1 TMEM198 RPH3AL PYY AQP3 KCNB1 TBKBP1 TBCA STAB1 SAMD10 CHN2 NTSR1 RBP5 CCN4 TMBIM6 IGFBP1 GPT GSTA5 AQP1 BCOR KCNQ1 MYLK2 OLFML2A ADORA1 MPP2 SYNPO2L RET OASL S100A11 VASH1 AMN KCNE3 EIF4E3 ARHGEF25 BNIP3L HTR2A SLC51B TBC1D3 TMEM51 ITPK1 CXCL16 PACSIN1 SYCE1L B4GALNT3 IGFBPL1 PROM1 HTR1D PRDM16 KAZN ENO4 ITGA11 SLC6A16 AJM1 RIPK4 COL13A1 P2RY6 SLC29A3 CYP27A1 ADGRA1 CHAD COL14A1 ADA2 FRMD4A EPS8L1 TCEA3 CYP19A1 GRB7 PNKD AIRE ARRB1 HOPX GABRD NIBAN3 ABI3 SDK2 ANKRD29 UNC13D XIRP1 ZBTB46 CROCC2 NNMT SLC4A11 TOX2 SLC12A1 ZNF385C OPTC GNAL HES3 SCT PKP1 MAT1A PINLYP GAL3ST3 ILDR2 IP6K3 SLC48A1 PKDCC ANKRD60 APOBEC3F TNXB RFLNA GP1BB SPAG11A DQX1 MUC1 SPNS2 UPK3B PLIN1 RHCE ARHGEF33 INHBE FBXO24 ASGR1 IGSF23 NMNAT2 CMTM1 TTC9 INHA NKX3-1 GDAP1L1 LYPD3 GNAO1 EPB41L1 PPP1CA TRIM7 CIMIP2A ZBTB45 IL26 ASCL3 PDZD2 SLC45A4 TSPAN32 MYO5B CDSN CDH4 NGFR ADAMTSL2 PSD4 RAX2 CABP4 ITGB2 FBXO41 ZNF423 CAMK2B LDB3 TKTL1 UPB1 BAALC GRK4 C1QL4 PEBP4 ITPKB PPCDC RGCC MMP25 SKAP1 DPYSL2 ZBED11 TMEM266 CHRND TMPRSS5 FREM1 SMAP2 CEL KRT86 MAN1C1 CPLX4 AMOT C1QTNF2 ANK1 PCSK6 DPYSL3 TTYH2 RGS3 DCHS1 FGF19 MLXIPL C1QTNF12 GNG7 POLR2F NR6A1 SACK1E CCND2 NOXO1 SOWAHC RAB11FIP5 DHRS4L2 CDK18 MAPRE3 CELF4 TNFRSF11B CORIN TLR5 CD200 DMRT1 LIPC EDEM2 SLC26A9 DEF6 ACTL8 AMBP DNAJB13 DLGAP3 NECTIN1 KIAA1671 SIM2 DTX4 ATP4B ATP5MJ CAMK1D ARMCX6 SMIM2 COL15A1 ALDH4A1 LMOD1 LHPP C11orf96 TNC IFITM10 SLC27A3 FAM222A SYT8 DBNDD2 ZNF48 SPEF1
